Paper: PMC10272172
Gene lists read by software from the paper's tables and supplementary files (Rummagene). Names were converted to human gene symbols, whatever the organism studied; row order is not kept.

Column: 41420_2023_1446_MOESM8_ESM.docx-0-Gene
Caption: 35 cycles. A description of all used primers can be found in Supplementary Table **2. Glyceraldehyde-3-phosphate dehydrogenase (GAPDH) and Calpain Small Subunit 1 (CAPNS1) levels were used as an internal reference for each experimental primer set.**  Supplementary Table 2
Genes (8): CAPNS1 DCT GAPDH GPX4 MITF SOX10 TYR TYRP1
